Paper: PMC9035709
Source: Rummagene, which extracts columns of genes from supplementary tables. Genes are given as human symbols even where the study used another organism, and not in the table's order.

Column: mmc2.xlsx-Sheet1-geneSymbol
Caption: From this analysis, we identified 74 exons mis-spliced in DM2 fibroblasts versus control cells (**Table S1**)  Table S1. Exons mis-spliced in DM2 versus control fibroblasts, related to Figure 2
Genes (52): ACIN1, ADAM15, AKAP13, ALDH3A2, ANAPC11, ANKAR, ANKRD36, ATP5MK, CAST, CBR4, CD46, CDC42, CEP164, COL16A1, COL6A3, CPNE1, CPNE7, D2HGDH, DTWD1, FYN, HINT3, INF2, INO80E, INSR, KIAA0586, LPP, MEAK7, MPHOSPH9, MYO5A, NFASC, PHLDB1, PIGQ, PPFIBP1, PRR4, RNF146, SEC16A, SH3YL1, SNRNP70, SNUPN, SNX14, ST6GALNAC6, SYNE1, THOC5, TMEM119, TPM1, TRMT1, TRPT1, TTC3, UROD, XRRA1, ZNF468, ZSCAN32

Column: mmc3.xlsx-Sheet1-geneSymbol
Caption: control cells (Table S1), and 69 exons mis-spliced in DM1 fibroblasts versus control fibroblasts (**Table S2**)  Table S2. Exons mis-spliced in DM1 versus control fibroblasts, related to Figure 2
Genes (57): ADARB1, AKAP13, ANKAR, ANKRD36, ANKRD36B, ANKRD9, BCL11A, BICD1, BTN3A2, CAST, CCDC57, CDC42, COL16A1, D2HGDH, DIP2C, DTWD1, DZIP1, ENDOV, FBLN2, FLOT1, GAA, GAPVD1, HNRNPC, IFT88, INF2, INSR, LPP, MEAK7, METTL2B, METTL4, MFF, MPHOSPH9, MRPL3, MRPL55, MTRR, MYO5A, NLRC5, OSBPL3, RNF146, RNH1, RPP40, SCRN3, SH3YL1, SIRAL1, SLC25A26, SYNE1, TBL1XR1, TMBIM1, TMEM119, TMEM141, TMEM18, TRMT1, TXNRD1, VPS29, WASHC2A, WDHD1, ZNF468
